Paper: PMC7929418
Source: Rummagene, which extracts columns of genes from supplementary tables. Genes are given as human symbols even where the study used another organism, and not in the table's order.

Column: supplementary_file_s7_bbaa417.xlsx-Sheet_1-1_-_Table_1-1-Unnamed_3
Caption: drugs targeting genes in all the three gene sets of interest (Figure 4 and **Supplementary File S7**)  Click here for additional data file
Genes (24): PRKACA, COL6A1, COMT, ABCC1, PRKAR2B, POR, SEPSECS, CYB5R3, ACSL3, SIGMAR1, CYB5B, PLOD2, FBN2, PSMD8, HDAC2, PLAT, DNMT1, GGCX, RBX1, PPT1, ITGB1, SIRT5, IMPDH2, CSNK2B

Column: supplementary_file_s6_bbaa417.xlsx-BORDA_median_complete-Gene_Symbol
Caption: obtain a final consensus rank, we merged the lists by using the Borda method (**Supplementary File S6**)  Click here for additional data file
Genes (1576): ST7L, MICU2, ACTR8, EDNRA, MMP3, COQ7, ZNF114, MAP3K12, CCNJL, NUP43, SPATA22, ATP11C, EXOSC9, GALR2, XPA, RAB3B, REG4, CENPL, CKAP5, DCAF8, RCN1, NSL1, KCNJ12, BTC, MAN1A1, NAGK, ADGRE5, BTNL8, NCOR2, NDUFA5, PTP4A3, CCDC87, PAK1, OLIG3, TSGA10, EIF3H, MSI2, COL5A2, EMC7, CRMP1, APP, CHGB, YWHAB, TULP3, ASTL, PPEF2, PDCD11, TFCP2, IQGAP1, PXN, RBM4, MRPS17, ACTR3B, ZNF76, PDGFRA, BCL7B, NAALADL2, NDEL1, MMRN1, KCTD6, VPS41, HSD17B6, FBXO7, CNPPD1, TOB1, LACRT, ZNF664, UBP1, CARS1, ATP6V1H, PORCN, IDH3A, TRIM32, SCO2, MZT1, NR2C1, MYL2, H2AC20, CPNE3, CA4, GCLM, HK3, COX17, CNIH4, FRA10AC1, C1QB, UBQLN4, NRAS, EXOSC10, TMEM186, SLC30A5, KAT7, TP63, HSCB, ASB12, RNF125, PPP2R5E, C7orf25, LZTFL1, MCUR1, STT3B, TMEM68, MARCHF6, IGF2BP1, RUNX1T1, MLH3, UBXN6, RPL10A, EXOC3L2, LRCH3, LRRC39, LRRTM1, FBLN2, PBLD, CPNE2, ACOT2, CEP295, ANKHD1, NTF3, SIRT6, SEMA4D, SNX15, RXRA, VAT1L, MAS1, SPINK2, DPY19L4, NUMB, HTR2C, IFT140, ANKRD26, MYBPHL, PCBP1, PRPF40A, HAUS6, KDM8, PHETA1, CDK8, TRNAU1AP, POTEE, POMK, ZNF408, WNT5A, DHDDS, CAPN6, TMEM17, DCN, EPOR, WDR3, KCNJ3, KIAA1549, CHST8, MRM3, SIRT4, TLX2, C1QA, NUFIP1, CARD9, MYH4, WFDC2, TM9SF3, THBS2, ZBTB25, FOXJ1, DR1, ZNRF3, ZNRF4, PRKAR1A, KIFC3, TTI1, SFRP1, AGO3, SLAMF1, CDK3, KCNAB3, HACD2, CCDC8, CARM1, SARM1, UBFD1, SIDT2, CCDC136, AARS1, CNOT1, DKC1, NAA35, KLF16, ARSG, KDM1B, ANAPC1, PLP1, TOP1, TGM5, RPL4, ZSCAN20, DHX57, VSX1, VAMP4, EBLN2, SVIL, SELENOH, PMS1, SLC35D3, BZW1, PHLPP1, MATN4, SPOCK3, USP4, RAB31, UTP14C, CCDC88A, EPAS1, CNR1, KCTD12, APBB1, ATG7, CHRNA9, INO80B, CWC15, DICER1, WWP1, CC2D2A, LDB3, CCR8, NAPB, MYO3B, PAK6, NBEA, AIPL1, USP6, LOXL4, SERPINA12, CCR3, ART3, MRPL58, GORASP2, TIE1, INSIG1, CLASP2, DNAJB14, P2RY2, GDF3, TOMM40L, RNF185, MMP12, MRPS30, HEMK1, FAM110B, SLC32A1, RNASE13, COPS4, GEMIN2, PPP4R3A, KIAA0753, ASCL4, ESRRG, SLC39A12, MAPK14, MYOC, TMEM216, CNTLN, SLC51A, HDGFL3, HLX, CCDC6, CASP3, RGPD8, CHM, YME1L1, WDR53, AOPEP, MON1B, SPANXN3, RABL2A, BMP2K, CCR10, ACE, BPNT2, SYNCRIP, FBXL14, NF2, SLC25A23, PPP2R2C, CTDSPL2, RCBTB2, H1-4, RAB35, UQCC6, MLX, TUBGCP4, TAF5, POPDC2, CCDC51, TXNDC16, CHST10, CARTPT, CTSK, TP53BP1, RPS27A, QPCT, NRDC, ACTA1, MIGA1, SERPINB4, HSD17B3, ZNF221, SRPK3, MAGI3, CCNDBP1, EID3, TTC27, TMPRSS12, COPG2, BTBD1, PRG3, CNRIP1, RPS16, DTNBP1, CAMSAP3, C8orf34, IFNA8, ATP6V0D2, SEL1L, MPP2, DDX53, DCAF10, DCAF12, NXF2B, LIPF, CCDC83, ARL6, CCDC68, NECAB1, FKBP9, C1D, RBBP5, TRIM65, RPL23A, DPPA2, TUT1, TMEM184B, EMSY, MMP7, DOCK9, GP1BB, SF3A3, ATP5ME, H3-5, ABCD3, ORMDL3, DCP2, HAUS5, YTHDC2, CRAMP1, BRD1, GLUL, TBC1D25, HIPK4, ADORA1, DEDD, CIP2A, ATP5PO, KALRN, MRC2, C2CD5, APCS, AKAP1, APOB, IST1, MYBPC2, DDX17, CRNN, DDX6, PDYN, ZNF704, CXCL12, SPOP, ANKRD13D, ARID1B, DPH3, BCLAF1, GRB2, BOLL, MUC13, RAB29, XPNPEP3, OTULIN, CD300E, H2AC12, RAB22A, KARS1, ITGB2, TFEB, METAP2, GPX8, P2RX5, LRBA, CYP3A4, DSG1, OPHN1, MED28, GFAP, FZD9, DPEP2, PTPRO, PRKG1, ACY1, AMIGO1, ATP2B2, NPB, MAST2, EFCAB7, NDUFS2, CD244, RTTN, TMEM63A, FBXO15, MAGEA10, ADA, HDAC5, ATP5PB, CGNL1, PSG8, H1-0, WDTC1, MAP2K5, QARS1, NVL, NRXN1, H2BC21, TANC1, SIX3, RMDN2, BTBD9, OSBPL9, CNNM4, SCOC, MRPS22, RGP1, ARHGAP44, ANGEL2, SULT1A2, SPAST, EHD1, KCNQ5, SYDE1, BET1L, FBXO25, PRKACG, RNF10, TMPRSS11B, CD3E, ABCE1, CAPN13, NPLOC4, SH2D1B, KIAA1191, TMEM43, ADD2, NDUFAF4, ZNF692, NEXN, STK26, PSME4, GABRG2, SRP9, NR1I3, HAUS2, NUP205, PACS1, SLC16A3, ZNF707, FLAD1, CRY1, HCCS, SPARC, RPL28, PTPN5, PSMD5, CAND1, CXCR1, IRF8, GTF3C1, SPSB2, YY1, VPS13A, MMP2, NOP2, IQCB1, PDLIM4, HLTF, SSX2IP, ARMCX3, CNKSR2, ATF2, TRADD, MAGEC1, MATK, RMND5B, ATP6AP2, SNW1, TSTD2, BET1, CPVL, SERINC2, VGLL4, SYVN1, POLR1H, EIF3A, LGALS3BP, NRG1, PGAP1, SAP130, CLEC3B, COLEC11, KMT2D, MAP1LC3A, NTAQ1, SMYD3, XPO5, HYLS1, PPP2R5A, DNAJC14, TMEM165, TEX28, SGCZ, LUM, SCGB1D1, MAGEH1, MICOS13, NOL6, PLEKHA3, LYRM1, GYPA, GUSB, LYRM4, POC1B, FCGR3A, ANKS1A, XYLT2, DIRAS3, TMOD1, SCGB2A2, GDF5, DYNLRB1, FASTKD3, PPEF1, FUS, ZDHHC20, ELP3, STXBP5L, ITGA2B, HAVCR2, H2BC11, YAP1, SLC15A1, RAB7B, KDELR3, ATP4A, HNRNPD, PRAF2, ASB5, SLC4A8, LAMA3, SCGB1D4, KCNA3, CCR2, TXLNB, PNPLA3, ARPC3, MAX, FMN1, SIRAL1, CD4, RBL1, POLDIP3, ITGA9, CEP43, TTBK1, MYH3, PIK3C2A, STK38, PMM1, NTNG1, FATE1, CSRP1, C1QTNF2, CLEC5A, ZNF517, PPP2CA, ANXA7, AFG3L2, OTX2, MAGEA11, WIPF1, ST13, MYL11, WASF3, RPL37A, DNM3, ZAP70, SLC7A3, CD207, TGFBR3, L2HGDH, LRRC4, YKT6, CABLES1, RHEBL1, TULP2, TMEM185A, TRIM62, RARS1, KMT2A, CKAP2, RPS11, PSD4, CAV1, DCAF4L2, TSPAN33, JPH4, PDS5A, ZNF786, CDC42BPA, ARNT2, CD96, PTPN22, IRF5, ZNF331, DOK7, DEUP1, RPL18A, AP3S2, SOX14, PCM1, PPP4R1, IFT22, MARCKSL1, FBXO28, MAG, FLT1, TTC14, HABP4, FZD10, PLXNA1, TGFB3, DEF6, KCNA10, UBE2J1, PPARA, FAM168A, PTPN11, GLB1, VPS4B, DLD, RPS20, URI1, NOTUM, CD1D, ELOA2, OSBP2, CDK15, NBPF3, TCHP, MED8, HNRNPDL, ERP27, EFHC1, CHMP4B, MRPL15, EXOSC1, TNFRSF17, MACROH2A1, RPL15, TFB2M, EXOC2, THRB, PPM1B, GDI1, RPP14, INHBB, RPL10, AMPH, ZACN, LRRC41, TBX20, PRDM15, SYPL2, NOX5, P2RX2, WDR5, PSG1, ESR1, UPRT, RBMX, GZMK, LOXL1, PATJ, ATP5PD, HSD11B1, MTARC1, NEK7, ARHGEF17, CSTF2T, HEY1, PPP1R21, BCAN, RTN2, EPS15L1, GNPTAB, MYH8, CNOT7, DDX19B, CCNYL1, CLOCK, EPB41L5, SPDL1, NAA50, VIRMA, NPY2R, COMMD10, VPS16, PHAX, PHF8, DUSP22, CEP152, XPO6, FOXQ1, SULT2A1, PRPH, FGD3, ADCK1, IL13, KLK2, TADA3, H2AC1, TIMM8A, CCR5, CR2, MCM9, CCND3, NXF3, CHRM5, MSN, TSHR, UBE2V1, SLCO1B1, NUDT6, PPA1, SERPINC1, CDNF, SEC22B, LINGO1, RPF1, RTN1, P4HA3, EPHA5, PCBP4, IFNA5, PIGK, KIFAP3, KCTD15, TUBA3E, F2, FOXI2, IL4, H1-2, IAPP, MTERF1, TMPO, IRGC, ABCG2, SALL1, TSPAN15, GLB1L3, LIN54, SENP1, ARAP1, EFNB3, PCGF1, AQP2, LAMA1, CST4, SLC39A10, USP8, TREML2, COQ6, ARB2A, COASY, SYNPR, LSM1, KMT2C, SUGT1, SCN4A, MEX3B, SLC25A41, A1BG, TPTE2, CAPN3, RRP8, ENTREP1, ADD3, SLC17A2, CCDC91, MAGI2, FOXH1, UNC93B1, FAM107A, HIPK1, CD7, MBOAT1, CES3, MATN1, OXA1L, CACNA2D1, BTRC, HSPB2, TRAM1, WDR83, RPL27A, AGRP, SCN3B, CX3CR1, SLC6A5, DNASE1L2, PLS3, MT-ND1, FLT3, OSBPL8, TYK2, CBLN4, HNRNPA1, NXT1, ANKRD52, TKTL2, NYX, LYRM2, LMAN1, TBL2, RPS2, RAP2A, AVIL, HSDL2, KCNJ1, IFNA14, CLNK, DHX15, CBFB, SPRING1, LRRC36, PDPR, DHRS7, ADAMTSL5, SVIP, NPAT, OPRM1, GTF2I, KPNA6, MGAT5, BAG4, DAGLB, E2F6, TERT, HOMER3, GDI2, GDA, ERLIN1, ABHD10, ERGIC2, EYA4, MYL9, WDR7, PPFIA2, TARDBP, HBS1L, RPS12, RNF25, TRAPPC3, AIMP1, SLITRK5, CLEC14A, PNPLA2, ATG4C, DECR1, THEM4, ZNF777, SRRM1, NCBP1, CLEC4M, INPP4A, SERPINI1, TNFSF8, S1PR1, RABEP1, MPHOSPH6, NOS2, QRICH1, NFKBIB, SGCD, MYH2, CA9, BLOC1S3, TMEM128, LRFN4, PDHX, ALPP, CSNK1D, PYM1, NEK6, PPP2R2D, CSTB, BRD7, HDAC7, CXCR2, CFAP52, EFEMP2, ZMYND10, SLC39A5, CRK, CEP192, CDC20B, HYAL1, AK3, ALOXE3, IL23R, S100A7A, LARGE2, HAL, RRAGA, MYO5C, RALB, PRTFDC1, KPNA1, TLR4, MAOA, NISCH, MYH1, SMC3, FOXK2, OTC, NLRP4, TRIM71, MCM3AP, KDM4B, CCT4, RPS23, SMARCE1, GUF1, MEP1A, MTCL2, MYH6, DPH6, PRAMEF17, DCLK3, ADPRH, GPD1, PLSCR4, ANAPC4, NIPSNAP2, PAFAH1B1, MECP2, GKN1, EIF6, ATP5F1E, SLC47A1, IL2RB, PREPL, MT-ATP6, EPM2A, RALYL, LSM5, SELENOK, CD164L2, MMGT1, DMD, ZNF618, RRP1B, SPACA1, PRP4K, SCN5A, DUSP3, MEP1B, L3MBTL1, SH3GL3, CDRT15, RBM34, TKFC, TUBD1, NAP1L5, HTR4, ESRRB, CD19, IL12B, FAM117B, API5, NR1H3, PAG1, H2AZ2, ATP5F1B, ELOA, SERPINA5, IL12RB2, MOB1A, UCHL5, VKORC1L1, WASF1, EDEM2, UPK3A, USHBP1, ZNF800, SHB, DUSP9, NFE2, ATP5PF, RAB28, NCSTN, STK16, NUTM1, LIG3, SET, NACC1, ATP5F1D, REN, TNRC6C, DMXL2, KAT8, PTPRN, AGTRAP, RAP1A, CEP131, F13A1, CXADR, EIF5B, RMI1, TM9SF2, SPACA3, ZNF696, IER3IP1, ASB18, QSOX1, PPHLN1, RFWD3, ACP7, FLYWCH2, CDC7, POLG2, ARL1, HADHA, STX8, IK, SOX6, ADGRG5, PLA2G12B, PTPN20, PTCD2, COL9A1, JAKMIP2, PLK4, OPRD1, DCTN6, FOXN1, LPIN3, PLXNA4, MAEL, CD2, FKBP6, UQCRC2, CHEK2, POLR2B, KCNJ6, GNAI3, CTNNBL1, ATF6, MYH7, ZC3H8, RNFT1, CNTFR, TMEM255A, VAMP3, PCBP2, ARNT, DYNC1H1, WDR35, HEXB, TGFB1, ZMAT5, SAR1B, SF3B3, VWA5B2, ZCRB1, DHX40, SULT2B1, HAO2, FAM81B, PGR, MT-ND5, SLA, RTKN, CCDC60, KPNA3, RAB27B, CDC50B, RABL3, HEMGN, ZSCAN1, ECM1, PLEKHA7, TRMT44, RPL11, UGT8, ETV4, NAPSA, CBX3, TMEM132A, USP10, OSM, PTPRR, INA, PPP3CC, GJB2, SENP3, VPS72, CELSR1, RPL6, OMA1, SERPINB11, ATOH1, HNRNPH2, RAB32, LTV1, CEP128, SRPX, KRT14, RACK1, ADAM30, H1-5, GZMB, ZMYM3, FBXL2, ADCYAP1, JMJD6, GGT5, KRR1, EIF3C, MEGF10, ZNF366, PIDD1, TTK, LRRK1, TRPM3, EIF4E, SULF2, ZNF544, TUBB8, HGF, PBRM1, MPZL2, NKX2-1, IQCF1, PENK, CHUK, KLHDC2, NT5C1A, TMEM94, RPL7, OGN, IFNA21, PRPF4, DDA1, FXYD1, H3C13, RAB15, ATP6V1B2, TRPC6, GRB14, ACAP2, STXBP5, ZFPM1, NUP160, CISH, RAB11FIP5, CAMKV, COL4A5, NSMAF, RRBP1, AR, SLC25A46, STAU1, DAB1, FITM2, FAM3B, NCR2, ABHD17B, ATAD3C, XRN2, DENND2D, NDUFV2, PACSIN2, MRPS24, DSCC1, USE1, RTBDN, TGFBRAP1, NSD3, P2RX4, PPP2R2B, PRDM10, NME7, DPYS, CCDC172, RAB34, BMP7, PYGM, TMEM150A, PNMA5, VPS37D, PFKM, GATB, MKS1, TMCC2, HDAC11, MRPL32, TYRP1, TRMT61B, NARS1, CHRAC1, TRIM72, UTRN, CTSV, DOCK8, ASB6, CLEC3A, MBTPS2, HSPA4, SCARF2, BIRC7, RPS6, DIMT1, RPS6KA6, MC4R, PSMD6, TSPAN11, PKN2, FOXD4, VPS33B, TESK1, CAP2, DLX4, NUS1, UPF3A, KCNH2, BMX, HSPA4L, SPATA19, KIRREL3, ZC3HAV1L, SMG8, CPA2, ATP6V1C1, PCNX3, B3GLCT, DEGS1, UBAC2, ZFPL1, DLK2, PTPN13, ANGPTL7, DPY30, NCOA4, CEP19, TUBB2A, FOXN3, RNF7, OSTF1, FAM171B, PCGF3, MAT1A, AP3S1, CCR4, IL6ST, VDAC2, RIC3, CCDC15, HPSE, CENPE, PTCH1, DIAPH1, PTGFR, AKR7A3, UQCC2, RAB11FIP2, DEFB127, KIF7, GNPDA1, GPATCH4, CDK19, STMN4, ZDHHC18, DROSHA, MRPL1, MRPL30, LRRK2, ANKRD55, KMT2E, ACSM1, RAB17, SCN2B, HGS, NFYA, FTH1, CUL3, IBA57, EIF4G2, SLC15A4, TMEFF1, CDK11A, SEC23IP, MTNAP1, NPL, FAM161A, MRPS33, PRMT8, SLC7A8, CEP83, KDM3B, NSUN2, PPP4R3B, DIAPH3, XPO1, ESR2, SRSF5, PLG, CHMP6, APBB3, UBXN10, EIF4A1, USP1, MTCL1, RIMBP3, TNS4, SCG3, CD109, RPTOR, ITIH3, CLK3, HINFP, MAK, GTPBP8, DPF3, SERPINA7, CHAMP1, OXT, TENT4B, RALGPS1, HRK, CRNKL1, EMILIN3, VIP, ETFDH, CDC14B, MT-CYB, SART3, CLDN16, GNPDA2, STN1, MLPH, RNF168, RCL1, TRPV1, BCKDHA, NRBP1, ANKRD40, SPRED2, LEMD3, COL1A2, H1-6, HDHD3, MAP2K1, AXIN1, LIPG, ENPP6, ZBTB26, CTPS2, LRRC15, THBS3, SRP68, NIFK, ARL8A, HP, VPS35, APOOL, CXCR4, CREB3L4, FUT8, SYCE1, UBQLN1, MTARC2, RAD23B, PKD2L2, CCDC107, AKAP5, VCL, PIAS2, DNAJC13, SMAD5, KRT9, MAP3K7, CCDC102B, KRT7, MLC1, THG1L, MAPK13, GNL3L, KRT31, MAP7D2, NUCLEOLIN, CENPH, NRROS, FBXO44, GIMAP8, CNN1, CHMP2B, AICDA, ERFE, ABRA, PSG11, PCP2, XKRX, TEKT3, TBC1D32, ZNF71, CPSF4, PSMA5, UTP25, DSC3, FBXL17, TCEA2, FERMT1, MED4, GNL3, CRHBP, A4GNT, H2BC15, HEATR1, CA10, HCLS1, MYO5A, PPP2CB, CDX1, CAND2, CDC26, TOP3B, TRAK2, RPL14, CAMKK1, MOB4, FOXB1, ACACB, ICE1, COIL, TRIM24, RASGRF1, SASS6, BNIPL, DHX37, EIF3F, ZBTB16, RPL26L1, CUL4A, KLC2, GDF11, ATP5MC2, CPSF3, RABGEF1, EMG1, CUL7, NRP2, MED23, MT-ND6, ATP7A, TMUB2, RPS29, CDH19, ALKBH2, RND2, LCN1, ATP5F1A, ZNF133, STAU2, CARD10, STEAP1, WDR19, KIF5B, VWA8, RNF113A, CD3D, CACNG2, FHIP1B, WT1, ARVCF, DNAJB6, PYCR1, DERL1, SKIC3, GOLPH3, PAIP2, VAV1, GPAM, TESK2, VAPA, SRRM2, RAB39A, BSPRY, HTRA4, NR5A1, VPS26A, CD40, PTN, CDC34, MS4A1, NKX2-5, TIMP4, NCOR1, TNPO3, BCL2L10, CCDC126, OCIAD1, IGFBP1, SMC2, CLINT1, DVL1, NOL3, MTOR, DMRTB1, TMEM230, KRT5, HMGCS2, H2AX, SIGLEC12, STK4, LRRC40, KLRF1, LSM6, CADPS, RGPD3, INS, INTS7, SLC44A5, LOXL3, ADCK2, FBXW8, INTS11, KPNB1, RIOK2, RAB4B, SF1, NOCT, GPR52, TRIM17, LRRC27, TGOLN2, CDK16, SEPTIN2, RCAN2, KLK5, RWDD4, MYLIP, VPS50, CPLX3, GLUD1, MPHOSPH8, STIL, BYSL, CIMAP1D, TMEM192, RNF150
